Source: Rummagene, which extracts columns of genes from supplementary tables. Genes are given as human symbols even where the study used another organism, and not in the table's order.

Genes (160): A1BG A2M ABCG2 ADAM9 AGT ALB ALDOA APOA1 APOA2 APOA4 APOC3 APOE APOH ARHGDIA AZGP1 AZU1 B2M C3 C4A C4BPA C6 C7 C8A C8G C9 CCDC158 CD14 CD177 CD44 CD59 CD5L CD81 CD9 CDH1 CFI CHI3L1 CLEC3B CLU CP CREG1 CRISPLD2 CRTAC1 CSN1S1 CSN2 CST3 CST6 CTSB CTSC CTSD CTSL CTSS CTSZ CUTA CXCL3 DAG1 DBI DEFB1 DEFB4A DNAI4 DNAJB9 ECM1 ENO1 ENPP3 FABP3 FABP5 FETUB FGA FGB FGG FN1 FOLR1 GC GFRA2 GGT1 GLG1 GNPTG GOLM1 GP2 GRN GSN H1-2 H2BC21 HBB HCK HHIPL2 HP HPX HTRA1 IGFBP7 ITIH1 ITIH2 ITIH4 KNG1 KRT1 KRT10 KRT35 KRT5 KRT81 KRT85 LCN2 LCP1 LPL LPO LRG1 LTF MASP1 MBL2 MCFD2 MFGE8 MMP24 MRPS9 MUC1 MUC15 NELL2 NPC2 NUCB1 NUCB2 OS9 OSMR PAEP PARK7 PFN1 PIGR PLG PPIB PRDX1 PRTN3 PSAP PTGDS PTHLH PTMA QSOX1 RBP4 S100A11 S100A9 SCGB2A2 SCN2A SERPINB1 SERPING1 SH3BGRL3 SIL1 SLC34A2 SLC38A10 SLC6A11 SOD1 SOD3 SPINT3 SPTBN1 STAG2 SULF2 TF TIMP1 TMSB10 TNFRSF10D TXN URB2 VNN1 WFDC2 XDH ZG16B
Column: mmc1.xlsx-Proteomics_data-Gene_names
Caption: Supplementary data 1

Paper: PMC8322453
